Gene lists read by software from the paper's tables and supplementary files (Rummagene). Names were converted to human gene symbols, whatever the organism studied; row order is not kept.

Genes (38): ABCC9, CACNA2D4, CACNB2, CAV1, GATA4, GATA5, GATA6, GJA1, GJA5, GREM2, HCN4, JPH2, KCNA5, KCND3, KCNE1, KCNE2, KCNE3, KCNE5, KCNH2, KCNJ2, KCNJ5, KCNJ8, KCNQ1, LMNA, MYH6, NKX2-5, NKX2-6, NPPA, NUP155, RYR2, SCN10A, SCN1B, SCN2B, SCN3B, SCN4B, SCN5A, SYNE2, ZFHX3
Column: fcvm-07-00014.nxml--Gene
Caption: Since 2003, many studies reported gain of function mutations in genes coding potassium channels (**Table 1**)  Summary of gene loci associated with familial atrial fibrillationKCNQ1KCNE1KCNE2KCNE3KCNE5KCNJ2KCNJ5KCNJ8KCNH2KCNA5KCND3HCN4MYH6ABCC9RYR2CACNB2CACNA2D4CAV1SCN1BSCN2BSCN3BSCN4BSCN5ASCN10AGATA4GATA5GATA6GJA1GJA5ZFHX3GREM2JPH2LMNANUP155SYNE2NKX2-5NKX2-6NPPAPITX2c

Paper: PMC7033574
